Paper: PMC4124797
Gene lists read by software from the paper's tables and supplementary files (Rummagene). Names were converted to human gene symbols, whatever the organism studied; row order is not kept.

Column: fgene-05-00268.nxml--Gene_symbol
Caption: associated with cardiovascular development, function, or disease and chosen for qPCR analysis were CACNA1D, GUCY1B**3**  Genes targeted for qPCR and their associated functionsCACNA1DGUCY1B3LIN7BNTRK3PBX3PTPRE
Genes (6): PTPRE PBX3 LIN7B NTRK3 GUCY1B1 CACNA1D
